Gene lists read by software from the paper's tables and supplementary files (Rummagene). Names were converted to human gene symbols, whatever the organism studied; row order is not kept.

Genes (15): CLDN4, SLC17A7, CLEC3B, ATP1A2, COL7A1, MFAP4, NTRK3, SFRP1, SLIT3, SCN4B, COL14A1, NTRK2, SCNN1A, ADCYAP1R1, SPINT2
Column: SYB2-19-e70022.nxml-TABLE_5-Degree

Genes (15): ADCYAP1R1, ATP1A2, ASTN1, CLDN4, CLEC3B, SCNN1A, SLIT3, MFAP4, COL14A1, JAM3, NTRK2, SFRP1, SLC17A7, SCN4B, COL7A1
Column: SYB2-19-e70022.nxml-TABLE_5-MNC

Genes (15): COL14A1, SPINT2, SLIT3, GRIK3, SLC17A7, OVOL2, SCN4B, MFAP4, COL7A1, NTRK3, ADCYAP1R1, CLEC3B, NTRK2, CLDN4, ATP1A2
Column: SYB2-19-e70022.nxml-TABLE_5-Unnamed_4

Paper: PMC12173711
